Gene lists read by software from the paper's tables and supplementary files (Rummagene). Names were converted to human gene symbols, whatever the organism studied; row order is not kept.

Genes (8): ADH1B, ADH1C, CYP2E1, GABRA2, DRD2, ALDH2, SLC6A3, CHRNA5
Column: v1.xml-TABLE_2-Gene

Paper: PMC13654620
